Paper: PMC10087904
Gene lists read by software from the paper's tables and supplementary files (Rummagene). Names were converted to human gene symbols, whatever the organism studied; row order is not kept.

Column: MEN-23-52-s001.docx-5-Gene_code
Caption: number and total wet weight of individuals used per species are shown in Table **S1**  Figure S1‐Table S1‐S6  Click here for additional data file
Genes (52): ABCE1 AHCY AP2S1 AP3S2 ARFGAP1 ARIH2 ATP2C1 ATP5F1A ATP6V1H CACTIN CCT5 CDC5L CFAP20 CNOT11 COPA COPG2 CPSF4 CRNKL1 DDB1 DDX23 DDX46 DNAJC21 DNM1L DYNC1H1 EIF5B ETFDH HDC HSP90B1 INTS11 MCM7 MTREX PCSK2 PNO1 POLR2A POLR2B PRKAA2 PRPF8 PSMC2 PSMD3 PSMD7 RB1CC1 RBX1 RNF2 RPS25 RTCB RYR1 SDHB SRP54 STX1B SUPT16H UBA52 WDR33
